Paper: PMC5669869
Gene lists read by software from the paper's tables and supplementary files (Rummagene). Names were converted to human gene symbols, whatever the organism studied; row order is not kept.

Column: oncotarget-08-82049.nxml--Antibody
Caption: of 1 hour with gentle rocking. The primary antibodies used are listed in Table **3**  The antibodies used in western blot experimentsVE-cadherinVE-cadherin [pY658]CLDN5VEGFR2VEGFR2 (Tyr996)SRCSRC pY419ERK1PhosphoERK1/2 (T202/Y204, T185/Y187)ADAM10OCLNGAPDHdonkey anti-mouse IgG-HRPdonkey anti-rabbit IgG-HRP
Genes (8): ADAM10 CDH5 CLDN5 GAPDH KDR MAPK3 OCLN SRC
